Source: Rummagene, which extracts columns of genes from supplementary tables. Genes are given as human symbols even where the study used another organism, and not in the table's order.

Genes (5): BGLAP, GAPDH, MAP1LC3B, PINK1, RUNX2
Column: 12938_2025_Article_1454.nxml-Table_1-Gene

Paper: PMC12502147
